Gene lists read by software from the paper's tables and supplementary files (Rummagene). Names were converted to human gene symbols, whatever the organism studied; row order is not kept.

Genes (5): GAPDH, TNFRSF19, AXIN1, CTNNB1, AXIN2
Column: pone.0050457.s004.docx-0-Gene
Caption: (7990417, Chembridge). All sequences used for real-time PCR or siRNA transfection are listed in **Table S1**  Quantitative PCR primers and siRNA sequences. (DOCX)  Click here for additional data file

Paper: PMC3515623
